Paper: PMC8112828
Gene lists read by software from the paper's tables and supplementary files (Rummagene). Names were converted to human gene symbols, whatever the organism studied; row order is not kept.

Column: TFSR_6_1795377.nxml--State
Caption: 1. Data from the 23 individuals previously analysed by Regan [3] are presented in **Table 2**  Original enamel data from Regan [3] used with the data in Table 1 to construct the 206Pb/207Pb isoscape. The 206Pb/207Pb was obtained by dividing the 206Pb/204Pb data by the 207Pb/204Pb dataTNCAAZCOAlbertaMNNEVTCTFLVAALMSIDTXGAKY
Genes (9): CASP4, UBN1, ID1, AQP1, FLT3LG, KY, COX5A, ELANE, MTR
